Paper: PMC6122320
Source: Rummagene, which extracts columns of genes from supplementary tables. Genes are given as human symbols even where the study used another organism, and not in the table's order.

Column: etm-16-03-1841.nxml--Gene_symbol
Caption: (Fig 1C and D). The top 10 up- and downregulated mRNAs are listed in **Table I**  Top 10 up- and downregulated mRNAs in the GSE82107 datasetDownregulated genesGPD1MYF6PCDH15KIAA1257ARG1LOC101927734LOC101929609SHC3KIAA1661FBXL21Upregulated genesCYR61DLX1LRRC15SOCS3VMO1SELOHORMAD1RARRES1STMN2GJB2
Genes (16): MYF6 GPD1 GJB2 HORMAD1 SOCS3 SHC3 RARRES1 ARG1 VMO1 STMN2 CFAP92 PCDH15 LRRC15 CCN1 DLX1 SELENOO
